Paper: PMC6078963 (part 1 of 7)
Source: Rummagene, which extracts columns of genes from supplementary tables. Genes are given as human symbols even where the study used another organism, and not in the table's order.

Column: 41467_2018_5311_MOESM5_ESM.xlsx-48h_KD_UP_Vs_ATAC-z_e_o_To
Caption: data from fli:hHLXOE or hlx1MO embryos at 48 hpf (NBT, P ≤ 0.05 and ≥**2**)  Supplementary Data 2
Genes (614): DHRS7B, DLAT, BATF3, DARS2, SLIT2, FAN1, WDR36, ARPP21, DOCK5, CNOT7, KDR, GUF1, GCN1, LIPT2, PRMT3, LAMC1, LOXL1, TMEM161A, MEGF10, THOC5, PSPH, DYSF, WARS2, CPED1, GNL2, SLA, PUSL1, MUSK, METTL15, SCRIB, NUDT6, THUMPD3, QRSL1, HMCN1, ZDHHC7, RBM34, NMD3, GBP3, WFDC1, TSR1, DHTKD1, CCNG1, CASQ2, EXTL2, NT5DC1, FGF3, NOP9, BAG3, DDX10, TSTD2, VMP1, METAP1, CLYBL, KAT2A, TRMT2A, OGFOD1, PRDM8, NPNT, CYP51A1, OPTC, SAAL1, TBC1D19, NALF1, IGDCC3, MTFR1L, FOXA1, LTBP1, CILP, RPAP1, UTP4, GPC4, ENTREP2, SFXN1, PRMT9, DEGS2, MPV17L2, PTCH2, GATM, CELSR2, POLR1C, WDR3, EGR4, PALLD, PTCH1, NAT10, GFPT2, CDK16, TRMT44, BNC1, XPOT, ALKBH6, YRDC, JMJD6, PKP4, FOXI2, GAS2L1, WDR89, PLCG1, UTP23, CREG2, SAXO2, ADGRV1, CEP97, ELP1, FLNA, PLPP7, MMP2, XPO4, WIF1, ADAT3, MYOC, NFXL1, CDNF, USH1C, DNAJC10, RAB12, MRRF, ADAMTS3, PDGFC, TRAP1, MBLAC1, DCLRE1C, FOCAD, LAMB2, CD151, NIPA1, DUS4L, POLR3B, TTC21B, POLR3H, SNAP91, LRPPRC, RTN4IP1, GNL3L, NOP58, TMEM120B, MRTO4, GTPBP2, EHMT2, EMC1, NUP155, KANK1, RPP25L, CLU, POLR1B, CDH15, DDX54, ALKBH8, NOC2L, POLG2, SHKBP1, DHX9, SLC25A27, RRP1, CILP2, PHB1, ATP13A1, TTC27, TMBIM1, CHRND, ZMYM4, PTCD3, ISG20, PIGR, ADAMTSL5, EGR3, CXCL14, SEMA3C, TENM4, TRMT13, ANGPTL7, IP6K1, ABCC4, ZBTB37, TUBB6, SDAD1, COL11A2, ELAC2, CARNMT1, GLI1, TMEM67, CCDC80, EEF2KMT, ADRB1, ISG15, NGEF, USP13, MORC2, UGGT2, STEAP4, MTG1, ENKUR, ZC3H7A, NOA1, PLOD2, TAT, FLRT3, MPHOSPH10, HEATR1, HEMK1, HSPB9, ABCF1, DPH5, TMEM223, SLC33A1, URB1, OVOL1, RND2, LRRN3, HAS2, NOL10, NEK8, RRAS2, METTL21A, CYP27C1, ITGA4, MRPL2, BNC2, AARS2, TMEM38A, DDX31, STRA6, MON1A, OCIAD2, ALDH1A2, SLC23A2, LTBP3, DDX55, CYP26C1, SMYD5, SLC7A1, TES, CAMK2N2, QSOX2, UBLCP1, SDF2, SLC5A9, PAK1IP1, ATP2A1, COG4, WDR43, TRMT1, IFRD2, IPPK, MKS1, IMP4, CCDC120, ABCB4, IGSF9B, NMT2, CLCF1, PPP1R14C, ASPNAT, LAMA5, EIF2B5, FSTL3, ZIC5, LAMA4, IARS1, AACS, CUTC, AFG2B, RTCB, GSPT1, NOC3L, METTL9, CDKAL1, CXADR, CEBPZ, SNX30, HSD17B2, SLC39A5, TIMCC, TMEM186, LAP3, PXMP2, CTTN, KIF7, EYA4, TMEM161B, CHAD, MYF5, SENP5, EED, NTPCR, TSPAN11, RARS1, MSH3, GATA5, SERPIND1, SKIC3, MSTO1, CGREF1, TBX18, SIRT5, PUS1, ELP3, LEPR, MYOF, TBL3, ANGPTL6, BMS1, INTS5, DTWD1, CRIP3, CEBPD, C2CD2, TNPO3, CPAMD8, UTP3, NCBP3, FITM1, ECE1, MOCS3, SARS2, CREB3L1, NR2C2AP, POLR3D, UTP25, ITGA10, TMEM242, EPB41L4A, RTN4R, NDUFAF6, ANKZF1, AMT, PFDN2, LNX1, PRMT5, OXNAD1, KDM5A, EXOSC5, FOXK2, ARFGAP1, MMAA, PLTP, POMT1, TNC, UTP20, ABCD4, PTPN12, POLR1A, WDR12, ZNHIT6, GMPR, TMEM260, MRPL49, THYN1, HPDL, NOAZFP, MEOX1, BBS7, DOHH, IFT25, HLCS, EMSY, TIMM8A, IPO4, ADCK1, SRPX2, LEF1, PUS3, PCBP4, SESN3, MCAT, POLR3E, PDCD11, FXYD1, MOXD1, AGK, PRPF6, HAND2, DNAJC21, PHLDA2, USP40, PDF, ASCC3, TCAP, ESF1, STAB2, SRRD, SEH1L, BCAN, TARS1, GPR19, RPAP3, TGS1, PGBD4, MTHFR, POP4, MAPK9, POMGNT1, ARHGEF37, PRMT6, NOM1, MVK, PACS2, PCDH19, KRT18, FXR2, ACOX3, APOA2, COL9A2, WDR75, NANP, NUFIP1, RBL2, RRP12, RRP7A, EDN2, RARS2, DNAJC24, TRIM24, CRLS1, TTC4, UTP18, PFKFB1, LPL, HGH1, TNFAIP6, HNF4A, MTERF1, NUP210, PITRM1, CDH6, TONSL, ECSIT, PGM2L1, MGLL, ISM1, CYYR1, JPH2, CDK8, MET, PCGF1, TTC8, PARP3, ASPN, EIF2D, LTK, POP5, PPP4R1, ORC3, YARS1, CDK6, CMC2, NELFA, DNTTIP2, FAHD1, INS, PDHX, TAGLN, CDKN1A, SLIT3, ACTR5, TBC1D2B, ANGPTL3, FBXL22, PXDN, SGCA, RPP40, SRD5A1, UTP11, RIOK1, RSPO1, HSPB7, CFH, DHX30, CDH17, NOL11, PES1, IGFBP3, MYL10, EFNB1, CDC42EP3, RD3, APLP2, ZNF385A, RRN3, PHLDA3, MED18, EGF, HP, LRRN1, HEATR3, MYOD1, DPH6, BTAF1, PDE12, SOX10, TIMM50, STAR, TRMT5, GEMIN5, AATF, HHIP, STAMBPL1, NLE1, VANGL1, SNTA1, SIPA1L3, NDUFAF7, ANXA13, IL4, F5, POPDC1, RPUSD2, HEATR5B, CSPG4, POLR1H, DDX27, EPRS1, ELMO3, SEMA3E, PRSS12, ADPRM, CHRNG, HTR2B, METTL25B, GPR63, PMPCA, RRS1, C6, PUS7, CFL2, KDSR, ANXA6, LRRC20, CHRNE, SHISA4, COL9A3, HSPG2, RASGRP4, MMACHC, MYH14, DPYSL4, TRIT1, TTLL12, CAD, DAG1, JADE3, RFX7, PARP4, RRP9, DNAJB4, PDLIM7, PPP1R21, PLEKHG4, ABT1, HK2, RFX4, WRNIP1, WDR54, GAREM1, IDE, ITGB7, TTI1, ZNF319, MAST3, SPEF2, NSUN5, CLIP2, SURF6, THNSL1, ATRIP, RPAP2, MRPL46, LYRM1, NEB, DDX20, KDM4C, WDR73, MRPS23, IDH3G, NUP205, MYOG, PTRH1, BDNF, IPO13, PTGFRN, SLC12A2, IPO8, PRMT7, CYB5R4, GATB, ICE1, ATPAF2, ABCF3, WNT5B, UPB1, MDM2, FOXI1, MTHFD1L, RAD17, FASTK, TWIST2, XDH, FBLN2, ELP4, APOF, VARS2, ALPL, PRMT2, NEXN, REM2, NAA25, SMG1, TP53, TSEN2, TRMT6, RIOK2, MYL7, PLCXD3, MTR

Column: 41467_2018_5311_MOESM5_ESM.xlsx-48h_KD_UP_Vs_ATAC-mgi_database_human_gene
Caption: data from fli:hHLXOE or hlx1MO embryos at 48 hpf (NBT, P ≤ 0.05 and ≥**2**)  Supplementary Data 2
Genes (759): CDH15, ZC3H7A, AMT, BBS7, NRG2, UGGT2, CSPG4, SLC9A6, KRT18, GMPR, MRPL46, ARHGEF37, GTPBP2, SESN3, APCDD1L, ACKR4, NUP155, PKP4, NR2C2AP, FAHD1, PAPPA, UTP20, SPEF2, C2CD2, DOCK5, MXRA5, RPS27L, SLIT3, REN, CAMKK1, SOX10, SAXO2, TRMT5, TGS1, C4B, CCDC120, EGF, TMEM168, EPS15L1, PES1, SNAP91, NAA15, COL11A2, PRDM12, FAAP100, ANXA6, VMP1, DIMT1, SLIT2, NMT2, SNED1, NOP9, RRAS2, SEMA3C, CREG2, OAF, NDUFAF6, HEMK1, SCRIB, PLCXD3, IPO8, BGN, DSP, HK2, FLRT3, DDX31, MMP2, NRP2, PLPP7, UTP25, MTHFD1L, COLGALT2, QRSL1, CHAD, TRMT61B, METAP1, CEBPD, C3orf38, TNFAIP6, IGFBP3, GNL2, UACA, KANK1, CYP51A1, PCDH11X, KAT2A, MRRF, CAVIN4, NT5DC1, POMT1, TMEM223, CASQ1, PDLIM7, MRTO4, DHRS7B, EHMT2, THUMPD3, CPAMD8, CCNG1, PHLDA2, TMBIM1, THEM6, ANGPTL3, MYOF, TRMT6, IPO13, LEPR, MBLAC1, GSPT1, KRT84, FN1, YARS1, CAMSAP1, C3, LRRN1, RBM34, ASB15, TRIM55, TIMM50, BAG3, CYP27C1, PARP4, ASPNAT, CYYR1, RPAP1, ALKBH8, TMEM120B, TTLL12, ABCC4, MOGAT1, RTCB, CYGB, WDR43, KIF7, SFXN1, IPO4, SLC7A1, COL14A1, PFKL, RPP40, USP40, TMPRSS4, ASCC3, MRPL58, SIPA1L3, HEATR5B, UPB1, LAMA4, CMC2, TRMT13, SLC12A2, COL5A2, CYB5R4, ATP13A1, KDM4C, COL2A1, ADAMTS1, OSR2, POLG2, MTO1, ELOVL7, RPUSD2, TSPAN11, RRP12, FHL1, PRMT5, RIOK1, TTC8, NALF1, TIMM23, YRDC, PTCD3, MMP15, STAR, ECE1, CEP15, NRP1, NOP58, FJX1, FAM149A, CDK16, STAMBPL1, NOL11, ANXA2, SLC25A27, NFXL1, ADO, MMAA, LEF1, OGFOD1, ITGA10, EMSY, POLR3GL, TCAP, EIF2B5, NELFA, NUP205, MVK, THYN1, DPEP3, ASIC1, ABCD3, PDCD11, PHLDB1, GTF3A, DLX3, DHX9, ATRIP, ZNF385A, SEH1L, TBX18, SDAD1, CDC42EP3, TF, PDF, PTCH1, MOCS3, CYTH3, HEATR1, PRPF6, CPA6, NKX3-2, PITRM1, CDK6, RMP64, CASQ2, PUM3, PLTP, TTI1, MKS1, MOXD1, TRMT1, PACS2, CLDN23, ACTA2, DHX30, ECSIT, HAS2, DUS4L, TTC21B, NOL10, IGDCC3, COL11A1, FGF20, INS, MCAT, SOCS1, ASPN, NUDT6, ADAT3, PCSK1, FAN1, TMEM260, MPV17L2, ZDHHC7, RRP7A, GCN1, SMYD1, COG4, CHRNG, FASTK, FITM1, WDR73, MYO6, CKM, IGSF3, EPHA4, SP8, IARS1, LYRM1, ESF1, RBL2, ABCD4, ALDH1A2, MDM2, KDM5A, EEF2KMT, RASGRP1, CLYBL, LAMA5, HHIP, CRLS1, MYOD1, MORC2, UTP4, PAK1IP1, PSPH, ITGA11, DDX20, ENTREP2, PHB1, NANP, OXNAD1, UTP23, NAA25, COL9A3, MYL10, IDH3G, SLC4A4, LNX1, PUS3, RLIG1, SNX30, TIMM8A, METTL15, GSN, TTN, IMP4, BMS1, LRRC20, POLR3E, LEMD3, CZIB, PYROXD1, TMEM242, DNAJC24, HGH1, ANKRD50, GCG, EGR3, CDKAL1, GLIPR2, FOCAD, TMEM161A, CAD, TBC1D19, MYOG, RRS1, CLUH, METTL18, GATM, C8orf76, MPRIP, CREB3L1, SCN4B, XPO4, WDR89, MEOX1, HHATL, COL9A2, POMGNT1, WNT5B, GREM2, COL9A1, RRP9, SLC5A9, POLR1B, CTTN, EPRS1, RTN4IP1, BCAM, NOC2L, PLXNB2, ADPRM, DDX19A, GPC4, CXCL14, MIPEP, BTAF1, NPNT, VIRMA, MEGF6, IDE, KLHL40, CDH17, CLDND1, CLU, LRP1, SKIC3, ACTC1, TTYH2, GPR63, XPOT, EPB41L4A, GATA5, EMILIN1, TMEM187, PLOD2, ISM1, NDUFAF7, SDF2, TBL3, PRMT6, SRRD, MAPK9, TAGLN, NCBP3, RPAP2, RSPO1, ENKUR, TNPO3, POLR1A, ELAC2, POLR3H, FGFR4, TRIT1, DYSF, MRPS23, POLR1H, WDR54, CCDC80, JPT1, TWIST2, MTFR1L, FREM1, PTRH1, DNAJC10, HSD17B2, DHTKD1, CACNG1, PRKG1, OPTC, ATPAF2, SORBS2, CDH6, PI15, NTN1, SLC4A2, CILP, EFNB1, CARNMT1, CRIP3, PDE12, STAB2, SH2D3C, LMTK1, FOXA1, PXMP2, POP5, HSPB7, PAX3, CILP2, F5, AFG2B, POLR3D, TMEM186, PFDN2, PARP3, PIGG, FGF3, FHL2, SURF6, DCLRE1C, FAM110D, SHKBP1, OCIAD2, NSUN5, EED, LRPPRC, TONSL, DAG1, MMACHC, PTPN12, PTPRF, SMYD5, MYL7, WDR36, RAD17, RIOK2, PCDH19, ELMO3, VANGL1, TMEM38A, HTR2B, HNF4A, AACS, DDX27, CDK8, RARS2, MTR, SAAL1, LAMB1, TARBP1, TSEN2, DPH6, APBB2, RARS1, CLIP2, HPDL, MRPL49, LAMC1, CDNF, LAP3, TTC4, JADE3, CTHRC1, CADM2, TBC1D2B, MED18, VGLL2, TES, ANKRD1, ELP4, PUS1, CPED1, APOA1, RDH10, RD3, KCNJ2, JPH2, GPD1, ADRB1, LTBP3, CEBPZ, TPBGL, TSHZ3, VARS2, SLC2A1, GAA, SEMA3G, EPX, LIMD1, CYP26C1, TSR1, SARS2, WIF1, BCAN, NLE1, NELL2, ARHGAP35, HTRA3, TENM4, ABCF1, DPYSL5, UTP18, KCNJ1, ITGB7, FOXJ1, DDX54, RRP1B, ARSI, PLA2G4A, ELP3, ABHD10, RHOBTB2, RFX4, THOC5, SRD5A1, ADGRV1, IFRD2, KDSR, TP53, POLR3B, CLDN11, PHLPP2, NOAZFP, SRPX2, IPPK, RRN3, EMILIN2, NRDC, TTC27, ITGA6, LAMB2, TRMT44, WRNIP1, TAT, EGR2, CFAP65, HSPG2, WARS2, NOMO3, UTP11, MPHOSPH10, ARFGAP1, NTHL1, ACKR3, LDLR, WDR12, XDH, RPAP3, DNAJC21, SEC24A, ANXA1, METTL21A, DDX10, L3MBTL3, PLCG1, FBLN2, NOTUM, QSOX2, ELP1, GEMIN5, POLR1C, ACTR5, ADAMTS8, ABCF3, SOST, EMC1, SOSTDC1, WDR3, BATF3, KLF5, FLNC, SMYD2, NOC3L, WDR75, ITGA4, CLCF1, MTHFR, UBLCP1, PHLDA3, TARS1, STRA6, HMGCR, PLPPR5, KDR, PCGF1, ADGRA1, DARS2, MYOM2, MYF5, SHISA4, DOHH, ADCK1, SIRT5, ZBTB37, NGEF, STEAP4, CEP97, SLC33A1, ATP2A1, CHRND, SMG1, CTPS1, TMEM161B, PUSL1, DEGS2, BCS1L, MGLL, BDNF, MMP8, POPDC1, CFL2, PDHX, SLC23A2, DBX1, THBS1, PPP1R21, DTWD1, SHH, NUFIP1, RPP25L, PAMR1, BNC1, IP6K1, USP13, PRMT7, LOXL1, LARS1, WNT2B, CFH, ANGPTL7, AARS2, GFPT2, DDX55, THNSL1, PMPCA, FABP7, TASOR, POP4, ARL4C, SEMA3E, OBSCN, HMCN1, ANKZF1, PCBP4, FXR2, GUF1, MTTP, PALLD, AGK, PSTK, AUTS2, MTG1, C6, EXTL2, NOM1, FST, PRMT9, HEATR3, PRMT3, ABT1, PKP3, CUTC, EXOSC5, RND2, MSTO1, RALA, PRSS12, DNAAF9, PTX3, PRMT2, JMJD6, CHRD, DHX37, MRPL2, TRIO, NUP210, MET, CNOT7, ORC3, NAT10, AQP12B, CACNA1B, PLEKHG4, NEK8, PPP4R1, MEGF10, DNAJB4, ZIC2, GAREM1, MUL1, CXADR, NIBAN2, KIF16B, TRMT2A, LRP2, GPR19, MYOC, TCIM, HOXB8, NTPCR, MTERF1, RAB12, NIPA1, EN1, HLCS, FSTL3, DMRT2, PUS7, ACOX3, TMEM67, PCDH1, HAND2, MON1A, MUSK, TMEM182, UTP3, EIF2D, NMD3, HNF1B, ATP1B2, METTL9, USH1C, APLP2, TRABD2A, DLAT, PDGFC, ANXA13, PGM2L1, GATB, ATP1A2, AATF, ARPC5L, ALKBH6, OVOL1, LIPT2, INTS5

Column: 41467_2018_5311_MOESM5_ESM.xlsx-48h_KD_UP_Vs_ATAC-Genes
Caption: data from fli:hHLXOE or hlx1MO embryos at 48 hpf (NBT, P ≤ 0.05 and ≥**2**)  Supplementary Data 2
Genes (206): GSPT1, ATP2A1, VARS2, SURF6, ALDH1A2, LIPT2, RTCB, FXR2, BCAM, DDX20, EHMT2, MMAA, FASTK, IARS1, DPH5, GATA5, NANP, DNAJC10, KDR, CREB3L1, FLRT3, WIF1, AACS, PTCH1, UTP3, WDR54, GATM, ASPN, SERPIND1, LYRM1, WDR12, MON1A, POLR3H, OCIAD2, ZMYM4, TRIT1, THYN1, SLC33A1, KDSR, MYL10, ADAMTS3, RIOK2, LOXL1, SCRIB, RFLNA, TMEM120B, QRSL1, MDM2, HTR2B, CFL2, PDF, SFXN1, OVOL1, NUFIP1, OSR2, WFDC1, ATPAF2, HSPB9, TRAP1, PUS3, NT5DC1, ADGRV1, TENM4, RRS1, SLC5A9, PACS2, TP53, RTN4IP1, YARS1, NEXN, TMEM161A, MMACHC, COG4, PES1, TRMT5, EFNB1, SESN3, ABCF1, PXMP2, TMEM38A, DHX37, MMP2, NPNT, CELSR2, JADE3, NR2C2AP, PLTP, CCN5, XPOT, CDK8, SARS2, DNAJC21, PDCD11, CCDC120, ELP3, PRMT2, ADAT3, CCNG1, NOL11, KDM4C, NOP58, TARS1, DNTTIP2, RPUSD2, MYOD1, SOX10, REN, PUS7, SHISA4, RSPO1, HPDL, LPL, MRPS23, DCLRE1C, IFT25, TMEM242, PDHX, COL9A2, IMP4, TRMT13, PLOD2, ALKBH6, DDX55, IPO8, TBX18, NELFA, PTPN12, HGH1, CLU, UTP11, FGF3, ATP13A1, DIMT1, TTC21B, JMJD6, CLYBL, GPC4, EXOSC5, NUP155, CHRNG, PHB1, PUS1, BCS1L, PFDN2, HEMK1, UTP4, TWIST2, POP5, NCBP3, BAG3, CDH6, NKX3-2, UTP25, PTCH2, C6, F5, TIMM8A, UTP23, PCSK1, ASPNAT, PCGF1, NOC2L, HK2, FXYD1, JPH2, TRMT44, TNFAIP6, LEMD3, METTL25B, LRRN1, HEATR3, TIMCC, CDNF, POLR1B, SLIT3, MSTO1, POLR1C, RRP7A, BNC2, TTC27, RPAP2, ISG15, SLC25A27, PAK1IP1, LIMCH1, MYOG, DHTKD1, TMBIM1, PARP3, PRMT3, HNF4A, PSPH, PLCG1, NIPA1, METTL21A, WDR89, TNC, TTLL12, CXADR, MTHFD1L, TNPO3, MPV17L2, MTG1, NEK8, EYA4, WDR36

Column: 41467_2018_5311_MOESM5_ESM.xlsx-48hKD_DOWN_Vs_ATAC-mgi_database_human_gene
Caption: data from fli:hHLXOE or hlx1MO embryos at 48 hpf (NBT, P ≤ 0.05 and ≥**2**)  Supplementary Data 2
Genes (482): CACYBP, UNC13A, FBXO7, MPL, FTH1, ERAP1, DCP2, SPNS3, IRF7, ACSL4, SEMA3D, CA13, FBLN5, CYTIP, BAHCC1, GLYCTK, PHKA2, GLCCI1, SLC25A47, ZUP1, SGSM2, CERK, NCF4, FBXL3, TCP11L2, WAS, EAF1, SLC18B1, UBALD2, SLC2A14, CASTOR2, IMMP2L, RPL35, COPZ2, NRROS, COL8A1, HOXD3, TPST2, GPR18, ENPP5, GNG2, RNF10, CAPN5, RBM38, KIFC3, PTPRE, ZBTB41, HMGN3, ABHD4, RPL28, MYLIP, RAB38, PDZRN4, FBXW4, ROGDI, CEP55, ANO6, DNAJB6, LYN, MPPED2, ECHDC2, PIP5K1B, GMNN, SLC14A2, SDF2L1, KCNK6, LENG8, RUMY1, SEMA7A, ADD2, SLC25A43, GRK6, FAXDC2, ID1, BLOC1S6, PHAF1, ERO1B, FAM241A, CSRNP2, HBP1, PGLYRP1, CAV2, GCNT4, PSME1, PIK3IP1, KCTD13, CDADC1, SLC29A1, SLC46A3, PRR5L, FAM78A, PSMB10, TPRA1, TCN2, SLC5A8, TP53INP1, GPNMB, PARVB, PSTPIP2, RASSF5, DIO1, RGS4, ADRA2A, TNFSF10, TMOD4, MYB, TIPE2, DPF3, RTN4RL2, PRCP, THSD1, MDM4, TNMD, SULF2, SMUG1, UNCX, IRAK3, ZBTB20, SLC29A2, SERPINF1, SKI, PHOSPHO2, FBXO25, MXI1, TTC36, BCL11A, MMP11, SEC61B, PDK2, ANKRD29, ISCA1, RAB33B, MGST1, FBXL8, DLGAP4, IRF4, SLC6A4, DNPH1, PSMB8, CBFA2T3, N4BP1, GSTZ1, MXD3, PLXDC2, C1QTNF12, ASPM, TUSC2, RAD51AP1, SLC9A1, ZAR1, STMN1, ATG4C, LMO2, LUM, KATNBL1, RGS14, LAMTOR1, DRAM1, TLE5, VPS37B, TNFAIP3, SLC2A12, RRM2, COX6B1, CABP2, RGS18, PDK4, DCUN1D2, RPL39, VHL, ANKRD37, ID3, PRR5, RPL37A, SCX, CCR9, GPC1, SGK2, TMEM256, ADA, GOT2, DHRS3, RBM41, PDGFB, PTGS1, TMEM14C, CCDC92, AMY2A, TLCD3B, ABTB1, RAF1, RAB9A, QPCT, CHAC1, RNF103, INSIG1, PSME2, P2RX7, ABCA1, HPD, HHAT, OLFML2A, EPSTI1, MYBL1, SIK1, NDRG1, ALDH9A1, ALAS2, CLCN2, PTGIS, CHORDC1, RSF1, ANOS1, CPEB1, SLC43A3, PANK2, SLC16A1, LNX2, LENG9, DNAJC3, PDCD6, HSD11B1L, NPAS4, STXBP3, ALDH1L1, VIPR1, FERMT3, WDR45, IL2RG, DEDD2, BLVRB, CYB5R2, SLC35C1, MAP1LC3A, GAB2, PAG1, TESK2, PLAC8L1, NSG2, MAP3K5, ALDH3A2, KERA, ACBD7, AGMO, LYG2, CA6, AGAP2, AQP3, AFMID, TAPBPL, BCAS3, DNMT3B, FBXO8, NT5DC2, GPR183, GLRX2, KLF11, IGLON5, B3GNT2, SULT1C4, PELI3, TRIM2, EOMES, RBM10, RASGRP3, PLAU, GPC6, MND1, DPT, PRKAB1, CRTAP, CASP9, MKRN1, HEPACAM2, SNX15, KLHL24, H2AC21, OLFML3, CLEC19A, GABARAPL1, TRAF3, PLCL2, GATA1, SLC40A1, BRF1, GNG10, APAF1, COL22A1, RUFY2, RC3H2, GLRX, DDX17, PIK3R6, ENOSF1, HMGB2, FBXO32, RPS9, NEK2, TFEC, GGH, ATXN7L3, TTPA, CMIP, PTER, CYTH4, B3GNT3, ACER2, NPC2, CYB561A3, LCP2, ANKRD11, NF2, TAGAP, GBP1, NR4A1, SLC10A2, CHMP4B, NUDT17, GSDME, MAP1LC3B, CIPC, SLC16A13, ARRDC2, CFLAR, SKA1, ZFAND2B, GPX1, CDH8, SCUBE1, HEBP2, CDKN2D, DHX58, RNF26, RPL10A, NXNL2, C2CD4C, GM2A, SFRP1, RPL36A, MOSPD1, P2RY10, PI4K2A, PDCD4, RXRB, TMEM35A, SC5D, OSER1, GPR157, MSRA, RDM1, ETHE1, IQSEC2, HMOX1, GMDS, CREBRF, PRDX2, SSUH2, TMEM86A, APOD, SASH3, CUX1, RAB40B, B2M, TJP2, NCF1, SPON2, RPL6, GABARAP, BTBD9, RHBDD1, RPL13, TSPO, HSBP1, MOGAT3, STS, FLOT1, STX2, ATG9A, EDARADD, CYB5R1, OSCP1, DMGDH, C6orf62, TMEM184A, DECR1, HSPB1, E4F1, NHSL2, MLF1, ABCA5, HVCN1, KXD1, TMEFF2, ADA2, TOX2, NAB1, CHMP2A, TBCEL, BROX, TMPPE, RGS1, NDRG2, ANKRD16, SLBP, PLA2G15, TENT5C, EIF4EBP3, YPEL4, SHISAL1, NSA2, ATCAY, C9orf78, CREG1, YPEL5, ANO1, CCNG2, MST1, C1QTNF1, STAT1, FIGN, KAT2B, MAP3K8, ABHD3, MAF1, CASS4, CMBL, TPMT, PCMTD1, ARHGAP12, UCP2, HOXC11, ISCA2, SGSH, PLEKHB2, MACO1, CDKN3, IL10RB, HAS3, FLI1, PELI1, MXD4, HECA, PHYHIPL, HOXD11, PDIA3, CDKN1B, INPP4B, ING5, RPL37, PPP2R3C, PDE7A, E2F8, FIS1, SLC38A2, IKZF1, CCNI, SLC25A39, NRBF2, CALR, NFATC2, IGF2R, IRF2, RPL18, SELENOP, PTCHD4, TNFAIP2, PRELP, TNRC6C, ZFAND5, BTK, AK4, NRM, BACH2, EPOR, ALDOB, SNX10, ASL, MKNK1, ZBTB44, PPOX, NSRP1, RNF146

Column: 41467_2018_5311_MOESM5_ESM.xlsx-48hKD_DOWN_Vs_ATAC-Genes
Caption: data from fli:hHLXOE or hlx1MO embryos at 48 hpf (NBT, P ≤ 0.05 and ≥**2**)  Supplementary Data 2
Genes (217): FBXO7, HMGN3, SOX12, IGF2R, RNF10, PIK3IP1, MYB, CASP9, ZBTB20, NXNL2, SC5D, TCN2, LYN, RAD51AP1, PON2, AK4, TMOD4, MST1, HAS3, NDRG2, ATOSA, ARRDC2, TCP11L2, WSB2, RAB40B, PNPLA3, YPEL3, PANK2, ADA, KCTD13, TMEM35A, E2F8, TNFSF10, NRROS, NT5DC1, ERO1B, TP53INP1, NANOG, P2RY10, IRF2, NPC2, CHMP2A, TEX36, PRDX2, BROX, HBZ, CD40, CDADC1, CKB, STK35, IMMP2L, PLEKHB2, SEC61B, NR4A1, HHAT, NUDT17, DHX58, THY1, RPL34, ANKRD29, SLC10A4, ISCA2, DCP2, SERPINF1, NSRP1, COPZ2, APLN, UCP2, DPT, MXI1, CDKN3, CCNI, WDR45, MDM4, TPRA1, SLBP, ALDOB, VHL, GLRX, SCUBE1, ZAR1, HEBP2, FIS1, ROGDI, ANO1, NT5DC2, RPL35, COX6A2, GM2A, C1QTNF1, CYB5R2, LAMTOR1, BLVRB, KATNBL1, CERK, SEMA3D, SLC25A48, CD83, ANKRD37, OPHN1, NMRK2, CASTOR2, OSER1, IFI30, NCF4, CAV2, LENG8, MKNK1, RGS4, ATF7IP, ENOSF1, EPOR, GATA3, SLC25A43, APELA, IL10RB, DEDD, PPOX, C1QB, P2RX7, PDIA2, TAF1B, VPS37B, NCF1, C1QTNF12, ZUP1, KLF17, SIK1, NUPR1, B3GNT3, HMGN2, ADRA2A, KCNK6, OIP5, RGS13, TMEM86A, TPST2, SLC25A39, ID1, DIO1, INSIG1, TMEM256, TP53INP2, APAF1, CHAC1, RPL39, DRAM1, OLFML2A, MOSPD1, MAP1LC3B, TOX2, RNF103, SLC2A12, HECA, PTGIS, PDE7A, PARVB, CCNG2, BLOC1S6, GLYCTK, HES6, ANKRD16, SLC40A1, GPR157, EIF4EBP3, RPL29, SLC29A2, ALAS2, PCMTD1, GMNN, PI4K2A, ABCA5, YPEL5, REL, RFESD, MAF1, ID3, HSPB1, G3BP2, PSME1, MYDGF, RPL10A, HBP1, SLC38A2, COX6B1, CST3, RPLP2, FBXL3, LMO2, PPP3CB, MXD3, RASGRP3, PSME2, ZFAND6, ANKRD12, GNG2, CD59, RBM38, FAXDC2, SCX, ENPP5, TESK2, RPS29, RNF146, RPL13, RPS9, ABHD3, FIGN, H1-10, GMDS, PHOSPHO2, DPF3, SDF2L1, PPP2R3C, LRRC51, CENPW, DNPH1
